Paper: PMC10110859
Source: Rummagene, which extracts columns of genes from supplementary tables. Genes are given as human symbols even where the study used another organism, and not in the table's order.

Column: DataSheet3.xlsx-FIG_16A-U87; DataSheet3.xlsx-FIG_16B-U87
Caption: Click here for additional data file
Genes (5): CA3 GATA4 HP MMP9 WNT6

Column: fphar-14-1162309.nxml--Gene
Caption: CA3GATA4H19HPMMP9FOXD3-AS118sGAPDH
Genes (5): CA3 GAPDH GATA4 HP MMP9
